Gene lists read by software from the paper's tables and supplementary files (Rummagene). Names were converted to human gene symbols, whatever the organism studied; row order is not kept.

Genes (6): FH MET BAP1 VHL PTEN FLCN
Column: v1.xml-Table_2-Gene

Paper: PMC8244822
